Paper: PMC8074226
Gene lists read by software from the paper's tables and supplementary files (Rummagene). Names were converted to human gene symbols, whatever the organism studied; row order is not kept.

Column: 12862_2021_1783_MOESM1_ESM.xlsx-Induction_Genes-ID_-_Induction_genes; 12862_2021_1783_MOESM1_ESM.xlsx-using_non-FDR_correctd_list-ID_-_Induction_genes; 12862_2021_1783_MOESM1_ESM.xlsx-using_FDR_correct_d_list-ID_-_Induction_genes
Caption: two temporal categories with the dividing line being the expression of interferon-stimulated genes (Fig. **1**)  Additional file 1. Summary of genes analysed in this study with evolutionary model information
Genes (86): IRF8, OAS3, DHX36, TYK2, TICAM1, IRAK2, PRKCD, IFNAR1, DDX41, IFNAR2, PRMT1, TLR7, EPOR, SOCS1, STAT3, TAB3, CARD9, OASL, DDX3X, TLR8, ATG5, STAT4, IRF9, TLR5, STAT2, SOCS5, DDX60, TICAM2, FADD, PIAS1, IRF1, OAS2, CASP8, STAT1, MYD88, RNASEL, DDX21, UNC93B1, TRADD, JAK1, HMGB2, ISG15, SOCS4, TLR2, NOD2, PIAS3, IRAK4, TAB1, TREX1, SOCS3, TLR6, NOD1, CD36, MNDA, TIRAP, DHX9, JAK2, PTPRC, IRAK1, TLR9, TRAF3, DDX1, IRF3, TLR3, LRRFIP1, AKIRIN2, TAB2, CASP10, TLR4, TLR1, STAT6, NFKB2, IRF5, CD14, TRIM25, CIITA, JAK3, OAS1, TRAF6, SOCS2, HMGB1, SOCS6, TBK1, STAT5A, IFI16, STAT5B

Column: 12862_2021_1783_MOESM1_ESM.xlsx-Induction_Chi_Squared-AKIRIN2
Genes (128): STAT4, DDX41, DDX1, PYHIN1, CIITA, PIAS3, CREBBP, CGAS, STAT5A, PTPN11, CASP10, IFNAR1, RELB, CD14, NOD1, SPP1, TBK1, STING1, DDX21, CTNNB1, SOCS5, IKBKG, OAS2, STAT1, TRIM25, HMGB1, RELA, IKBKE, TLR7, TLR4, TREX1, RIPK2, SOCS2, NFKB2, IFNAR2, RIGI, CD36, HMGB2, FADD, TLR8, TRADD, CARD9, IRF3, EXOC2, NOD2, TLR3, LY96, SOCS1, MAVS, JUN, DDX3X, OASL, TICAM2, PTPRC, IFIH1, TLR6, IRF5, DHX58, OAS3, STAT6, IRF1, PTPN2, OAS1, PIAS2, STAT3, TRIM21, PIAS4, TAB2, SOCS3, SOCS6, TLR2, PIAS1, MAPK1, CHUK, JAK3, DDX60, UBE2N, UNC93B1, NFKB1, MNDA, RNASEL, TIRAP, JAK2, SSR2, TRAF6, IFI16, MAPK8, TLR5, EP300, MAPK3, PTPN1, MAP3K7, TRAF3, ZBP1, MYD88, TYK2, CASP8, DHX9, IRF9, JAK1, LRRFIP1, EPOR, TAB1, IRAK1, TLR9, UBE2V1, STAT5B, IRF8, STAT2, KAT2A, IKBKB, IRAK4, ISG15, DHX36, PRKCD, PRMT1, MAPK14, PTPN6, RIPK1, NFKBIA, IRAK2, USP18, TLR1, ATG5, CISH, TAB3, SOCS4, TICAM1

Column: 12862_2021_1783_MOESM1_ESM.xlsx-Random-ID_-_Random_set
Genes (99): ACAA2, FARP2, ATG7, GNAT3, FGD2, ESYT2, RBL2, NDUFC1, UBR2, PFKL, RNF150, FGF14, LRRTM1, DNAAF11, RRAD, STK10, MTSS2, SCYL1, WDR76, MRPL41, STARD7, QPCT, TDRD1, HMCES, ZCCHC8, DPH6, DRAXIN, FITM1, RNF13, KIF15, FSCN2, DCSTAMP, TXLNB, TMEM198, NPC2, SAP130, GML, LIPH, MMP27, RNFT2, DTD2, MED23, CHGA, PUS7, PHYH, PYGO1, RBPMS2, LMBR1L, DTD1, GRP, CHPF, OGA, MRPS30, TFG, LCOR, CHKB, IMMP2L, BBS2, TMEM239, RHPN1, CHN2, RAMAC, DPP3, CCDC172, GREB1L, NR1D1, GPX5, MSANTD3, MCAM, LETM2, PIP5K1A, ZNF654, CEBPZ, TMEM45A, NYAP2, SH2D3A, LPIN2, CFLAR, KLHL22, THOC7, AZU1, GIPC2, PAX8, EEIG1, PIWIL4, PPIL2, GPANK1, PLPPR4, UBE2L6, AGPAT4, UNC5D, SASH1, CINP, OMD, TEX22, RBM19, KCNAB1, SRRM4, RASEF

Column: 12862_2021_1783_MOESM1_ESM.xlsx-Random_Chi_Squared-ACAA2
Genes (98): TDRD1, LMBR1L, MRPS30, PLPPR4, LRRTM1, KIF15, NDUFC1, PHYH, MCAM, TMEM239, ATG7, DNAAF11, PIP5K1A, MMP27, RNFT2, EEIG1, DRAXIN, SH2D3A, PIWIL4, TEX22, GRP, OMD, NR1D1, RASEF, GNAT3, PPIL2, LETM2, IMMP2L, DCSTAMP, MRPL41, ZCCHC8, GML, MED23, RNF13, CINP, DPH6, RNF150, STARD7, TMEM198, GPANK1, FSCN2, CCDC172, FGF14, FGD2, DPP3, CFLAR, BBS2, NYAP2, KLHL22, SASH1, DTD1, SAP130, TMEM45A, RBL2, THOC7, GREB1L, LCOR, RHPN1, RBM19, RBPMS2, QPCT, GPX5, NPC2, FARP2, AZU1, SCYL1, LIPH, TFG, PYGO1, STK10, GIPC2, WDR76, FITM1, UBE2L6, CHPF, CHGA, UBR2, ZNF654, CEBPZ, TXLNB, CHKB, LPIN2, DTD2, UNC5D, CHN2, HMCES, PAX8, ESYT2, SRRM4, AGPAT4, MTSS2, RRAD, RAMAC, KCNAB1, PFKL, OGA, PUS7, MSANTD3

Column: 12862_2021_1783_MOESM1_ESM.xlsx-ISGs-ID_-_ISGs
Genes (91): G3BP2, EHD4, IDO1, TRIM56, MX1, GPR37, IFIT5, TAGAP, THBD, ZC3HAV1, AKT3, GJA4, TRIM5, SLC1A1, BST2, MOV10, FFAR2, APOL6, EIF2AK2, PML, TRIM22, PHF11, JADE2, MARCKS, MASTL, IL1R1, HPSE, RTP4, CEBPD, BCL3, PLSCR1, ADM, SLC15A3, CD47, IFI44L, CH25H, SAMD9, ATRIP, CRP, EXT1, CEACAM1, CCL8, MLKL, MAFF, PIM3, IFIT2, RSAD2, CD74, GBP2, ETV6, TNK2, CXCL10, APOBEC3F, IFITM1, IFI6, APOL2, MAP3K5, XAF1, MCUB, MAP3K14, IRF2, NAMPT, ISG20, SAMHD1, CNP, SHFL, SSBP3, IFIT1, SLC25A28, IFIT3, P2RY6, DAPK1, MX2, GBP1, SAT1, MCOLN2, NAPA, SLC16A4, TRIM38, IFI44, TNFSF10, ELF1, TENT5C, DDIT4, CDKN1A, APOBEC3G, ADAR, LY6E, IFI27, TMEM140, SLFN12

Column: 12862_2021_1783_MOESM1_ESM.xlsx-ISGs_Chi_Squared-ADAR
Genes (95): TNFSF10, MOV10, DAPK1, APOBEC3F, MARCKS, CEBPD, SLC16A4, ZC3HAV1, APOL6, MCUB, SSBP3, CNP, HPSE, PML, MAP3K8, CD47, SAT1, PLSCR1, GPR37, SHFL, CCL5, MX2, ADM, P2RY6, IFIT5, RTP4, BST2, PIM3, MCOLN2, TRIM5, IFI27, ATRIP, MAP3K14, AKT3, MLKL, CD74, JADE2, G3BP2, SLC1A1, CEACAM1, PHF11, IFI44L, IFI44, GPATCH11, CH25H, IDO1, IL1R1, IFI6, SLC15A3, CCL8, IFIT2, SLC25A28, B2M, APOL2, MASTL, DDIT4, CRP, TNK2, IRF2, MX1, CDKN1A, THBD, TRIM56, TMEM140, MAP3K5, NAPA, SAMD9, IFITM1, CXCL10, GBP1, ELF1, SLFN12, TRIM22, RSAD2, TENT5C, IFIT1, NAMPT, SAMHD1, EHD4, BCL3, FFAR2, PSMB9, APOBEC3G, ETV6, EXT1, EIF2AK2, MAFF, TAGAP, GBP2, IFIT3, TRIM38, LY6E, GJA4, XAF1, ISG20

Column: 12862_2021_1783_MOESM1_ESM.xlsx-FDR_correction-ID_-_Random_set
Genes (84): GPX5, IFI16, TLR7, NPC2, OAS2, DAPK1, ZC3HAV1, RNASEL, APOL2, ACAA2, TLR6, MMP27, TRIM5, SRRM4, TFG, IFIT5, RSAD2, IFIT1, GML, RBM19, SAMHD1, CEBPZ, IFI44, TNK2, DNAAF11, CEACAM1, TRIM25, CCL8, OAS1, EPOR, APOBEC3G, TLR4, TLR2, EIF2AK2, ADAR, IFNAR2, IFI44L, TLR9, CIITA, MLKL, APOBEC3F, TLR5, MRPS30, RTP4, TMEM140, GRP, JAK3, CASP10, CD47, WDR76, BST2, CRP, SAMD9, IFIT2, MX1, CFLAR, UBR2, TYK2, SLFN12, TLR1, AZU1, TMEM239, IFI6, GBP2, IFNAR1, TXLNB, DDX60, MNDA, DTD2, TLR8, APOL6, STAT2, IFI27, PHF11, TAGAP, BBS2, HMCES, TRIM22, ZCCHC8, TMEM45A, MX2, PTPRC, RBL2, PUS7

Column: 12862_2021_Article_1783.nxml--Gene_under_positive_selection
Caption: proteins in the interferon pathway evolving under positive selection include cGAS, OASs, STING, and SAMHD**1**  Some examples of genes in Type I interferon pathways that bear the signature of successive rounds of positive natural selectionMB21D1/cGASIFI16ISG15MAVSSTINGTRIM25ADARMxBEIF2AK2/PKRRNAse LTetherinTRIM15TRIM22TRIM31TRIM38TRIM5αRSAD2/ViperinSAMHD1
Genes (11): SAMHD1, TRIM25, ISG15, IFI16, TRIM38, TRIM22, STING1, TRIM15, MAVS, TRIM31, ADAR
